Paper: PMC12406462
Source: Rummagene, which extracts columns of genes from supplementary tables. Genes are given as human symbols even where the study used another organism, and not in the table's order.

Column: oncotarget-16-28757-s001.pdf-10-Biomarker
Genes (17): APC, ARID1A, BRAF, BRCA2, CCND1, CDKN2A, CTNNB1, ERBB2, FBXW7, FGF19, FGF3, FGF4, KRAS, PIK3CA, PTEN, RB1, TP53

Column: oncotarget-16-28757-s001.pdf-11-CDKN2B
Genes (44): AKT1, ARID2, ASXL1, ATM, ATR, ATRX, BAP1, BRCA1, CCNE1, CDK4, CREBBP, EGFR, EP300, ERBB3, ESR1, FGFR1, FGFR2, FGFR3, GNAS, KDM5C, KDM6A, KIT, MAP2K4, MAP3K1, MCL1, MDM2, MSH3, MSH6, MTAP, MTOR, MYC, NF1, NRAS, PBRM1, PIK3R1, POLE, PRKDC, RNF43, SETD2, SMARCA4, STAG2, STK11, TSC1, VHL
